Paper: PMC5921990
Source: Rummagene, which extracts columns of genes from supplementary tables. Genes are given as human symbols even where the study used another organism, and not in the table's order.

Column: 12885_2018_4388_MOESM3_ESM.csv--gene_name
Caption: first compiled a matrix with each of all signature genes against each of the **3**  Table S3. The number of signatures involved in each gene. In this table, for each signature gene, the number of signatures including this gene was counted. (CSV 29 kb)
Genes (1736): SLC39A6 IL12RB1 RNF141 PDGFD NKAPD1 STXBP2 MRPL2 LARS1 EGLN1 RASGEF1A AMACR CCN5 NFKB2 SFPQ ITGBL1 ACOX1 LMO4 SLC27A5 OR12D2 ALG1 STON2 RASIP1 TMEM63A IFNA2 FDPS CDCP1 RAB32 ZNF20 TF SOX9 IGDCC4 RLIG1 ERAP1 P3H2 MMP1 THYN1 CHCHD1 OSR1 RABAC1 GMPS DPYSL2 FLNC STK32B LMBR1 SRC DNM1 STAT1 DNAJB1 EGLN3 GPX1 MIA NPY1R SUPT4H1 ZCCHC24 NLGN4X LGALSL OAT CTNS DNAJC9 BTN3A1 FAM114A2 SHCBP1 ACSL3 EDNRA RFLNB EXT2 STC2 FAS SQOR ITGB6 SLC38A5 IL10RA CEMIP WFDC2 ABCA8 CARM1 ZWINT AGFG2 RARS1 PDE9A CXXC5 SNAI2 ETV6 EZR RPS28 KCNE4 GSDMB ACSM1 CCNY GOLM1 EPHX2 RAB5IF CYTL1 FCER1A B4GALT1 STAM BUB1B SDF2 TUFM PRR13 BTD PTPRU ZNF276 SCNM1 VPS37D TNFSF13 ALAS2 BAK1 VTCN1 SDC4 RTN4RL1 MYH9 MYO5A PTN AZGP1 H4C1 DBR1 PERP PTP4A1 SENP7 TCOF1 MYNN CNN2 ATIC ARIH2 SUMO4 PTPN13 BIRC3 CXCR4 SELPLG NT5M FBL NOSTRIN ACTN1 SYNE3 DLGAP1 COL10A1 TOB2 IRF9 CKS2 NNMT PDS5A TMEM25 CEP57 ARID1A GTPBP1 KBTBD8 BCL2L14 H2AC6 SLC35B2 ZSCAN29 NEDD9 SCUBE2 CLTB FHIP2A SPEG FCF1 SEMA7A PPIL1 STC1 PALM2AKAP2 RAB3B SNX21 GPR180 ANKHD1 MAGEA2 SLC4A3 MTMR2 POMP PCBP1 DUSP10 PRIM2 POLR1D NEURL1 SCD GSTM1 ITK IL6ST AFP NUDT9 PDE4D NANOG ABCD4 CDKN2A TK1 CBS DDX50 TGFB1I1 HSPBP1 MTSS1 YIF1A TBC1D22B COL14A1 KIF15 WWTR1 TACC2 TGFBI ZNF609 AP2A2 KDM7A PIK3CD SLC40A1 HEATR1 DACH1 PNMA2 BCKDHA CCDC88C AQP3 AIMP2 ZNHIT1 ARHGEF39 CD52 C3 XCL1 HSPA5 STAT4 ITPRIPL1 NDUFS3 MGP CXCL1 KBTBD2 ASPHD2 BBS1 EPO SRSF5 SLC7A5 RAB5A SH3KBP1 BMAL1 NOX4 CDC25A HESX1 MYO9A RAI2 PPP1R15B CRMP1 ENPEP RRP9 EIF2AK2 PLCB4 PHGDH CKS1B CEBPD CHST3 CLN8 ZNF3 CORO1C IRF1 CCNL1 GTF2H2 CPXM1 ZDHHC6 FAXC ABCA3 RER1 MKI67 CMC2 TGFB3 CDCA8 ZNF502 ZNF346 UBE2S ATP6V1F ST7 RBMS2 RNASEH2A ELOVL5 DNAJC30 CCNE2 GPR20 FCGRT HOXA10 BEST1 PPP1R1B WNK2 TRIP6 THUMPD2 DDX19B GNAZ LST1 PELI2 SNRPN PLK1 H3C3 C19orf33 UBE2N SPOCK1 TAP1 TICAM2 CD53 SIK2 DTX3L NEFL NCOA1 NBN RAN BIRC5 PHLDA2 ACTR3B LIMS2 CHAD EMG1 CALD1 SH3BGRL PIK3C2B PHC1 PLAA LIN9 ELL2 PHKG2 PITRM1 FKBP9 CD8A TMEM61 ELL PSMB9 HDGFL3 DDB1 CD1C CLPTM1 ATP8A1 WEE1 CYP4V2 TTC28 TREX1 GMFG TBXA2R HOXA5 NUF2 FXYD1 DDX39A TPD52 H3C8 FGD1 LPIN1 ASMTL SEC23A CHPT1 FAM43A GRHL1 MAN1A1 CENPE CLSTN3 LRP2 CLIC5 EFNA3 CCN1 CLEC3B PHB2 RGS2 ADAM10 TESPA1 EREG MMP23B EIF4E2 CDC6 XCL2 TRIM23 CDC123 GAPDH SCGB3A1 SQLE LAG3 ZNF281 RNF213 ASPM GINS2 BMP7 CTNNB1 SRF PPIF IL2RG SLC52A2 SRGN ACTR2 CAV1 PITPNA BRAP AOPEP CPE BAG1 FLII MPP1 ATP6V0D1 MX1 RGS4 CBFB CTNNA1 SLIT3 CD3D OTUD7B VLDLR NUP93 NLGN2 PGAP3 FUT3 PIM1 ARHGAP19 KPNA2 EPHA3 DAB2IP DIXDC1 ZFP36L2 CCR7 TNFSF10 PTPN21 NDST2 NFE2L3 TNFRSF17 SAT1 NSF PSMB8 NIT1 NPC1L1 PPP4C S100B TLR2 MMP7 CSNK2A1 FEN1 DOK4 RAD51C RASSF7 DNALI1 GRN CTAG1B PRC1 RHOJ RAD51 CCNB1 COL4A2 SEMA5A PSMB10 CYBA COL2A1 ERO1A CLEC7A ATP5F1A FOXC1 THEMIS CTSS TROAP EIF4A1 PTTG1 CHEK2 TGIF2 H4C8 PROCR SENP5 RALY GSN LTBP4 PLAAT1 PPARG MMP11 RFX5 MTREX TNFAIP2 ESR1 ETV7 TCF7 ARAF SSX3 VILL GPX4 DLC1 SRP54 GBP5 GRWD1 SPATS2L FKBP2 KIDINS220 TUBG2 KIRREL1 USP12 JPT2 CCNE1 CLDN1 TIMELESS PLAAT4 ECT2 PFKP SLC2A3 MIMS2 ENO1 NME7 ELMO3 ATXN3 AEBP1 BUB3 C1RL AGPS RBBP8 GLRX DNAL4 THUMPD3 SYNCRIP MYLK TCFL5 TSPAN7 FERMT2 MKRN2 ADM SLC25A3 CERS2 NOL8 CYP27A1 TGFBR3 CEP350 N4BP2L1 KLRD1 DRC9 SELENOH MRPS12 COL8A1 ENDOD1 IL1RAP BICRA CPAP GPRC5C PABPC4 SUSD2 KCTD1 AQP1 CTSV NUDT5 GPX3 MAPK14 VGLL1 KRT5 NDUFV1 LONRF1 ULBP2 UBE2A CD69 SLC1A3 SLIT2 FUS PITPNM2 PTPRC WBP11 ZNF362 KDELR3 CUL4B UBAP2 CLCN7 TAPBPL METTL25B RBP4 EGFR CASS4 MYT1L PPP5C ORC3 CCNB2 LY9 PCLAF CLIC4 TIMP3 NDC80 EBF4 INTS13 EPHX1 HLA-DOB CSF2RA HNMT ST3GAL2 SLC25A1 IARS1 RRM2 PLEKHS1 NFE2L1 PPA1 H2BC17 ETAA1 COL6A1 SOX13 IGH ORMDL2 BIN3 GALK2 FOXJ2 EXTL2 CXCL14 DDR2 PDE2A PNKD UBE2F FLNA PSD4 UBQLN4 SOD2 ALG2 ATOH8 IGLL1 KIF16B LCP2 TREM1 PSMG4 HSPG2 ST6GALNAC6 PSAP PGR MPHOSPH8 ASH2L HLA-DPA1 ATP11A SLC2A6 KPNA3 OXCT1 ZP2 CNIH4 EPS8L2 MYL9 HAPLN1 HMMR RNF8 NDN NAT1 CNOT2 RTN4 TIMM23 ERO1B RAB6B PRTN3 EXOC7 KRT17 DACT3 AP2S1 DICER1 PCDH18 RHEB OIP5 VCAM1 DAAM1 CAVIN2 CTC1 DOP1A TMEM134 CSNK2A2 GPR153 ENC1 CYTH2 NEK2 ZNF512B TUBB3 SAMSN1 E2F1 TIAM1 DLX2 HIVEP1 TNC SYNM ATP6V1C2 TMT1A MED19 QNG1 CEP41 STYK1 COPZ2 COPB2 KLRK1 TIMM17B NR1H3 LTB ZDHHC2 MAST4 INPP4B TNFRSF1B SLC35A4 PDCD5 DRG1 SLC4A1AP PRKACA GRB7 PRKCA MRPL37 HPS4 KIAA1217 DHRS2 SPAG5 SPTBN2 DPF2 PXDN CREB3 UQCRC1 MYH2 PRPF18 STK25 ANP32A GTF3C3 GTSE1 PAFAH1B3 COL12A1 SPIDR SEMA6A SLC25A42 TNFAIP1 KIF14 YBX3 NMU KANK2 MAFF EP300 FOXA1 CACNG4 MTHFR BTG2 PECR ADGRG1 MLXIPL PSG1 NUDT1 AOC3 LSM7 CEP89 LPA PTPRCAP CCT5 TRAK2 FGF2 S100A10 CD81 NGRN AKAP1 NOP2 FBH1 GYG1 SCN7A IGL TMEFF1 ZFAND5 CD55 PGM2L1 UAP1 KIF13B ATP13A3 MSANTD4 TYMS BICD1 CAVIN1 LAPTM5 LIN28A CFL1 AMY2A ALPG DIPK1B DIRAS3 ZBTB20 LPCAT1 SRSF4 MRPS22 KEAP1 MCM5 TFF1 GNPDA1 C9orf72 FBXL14 GNL2 SCRT2 HEMGN DGKG SHMT2 GNB4 ABCD1 F2RL1 RAP2B IL17RD ISG20 ORC6 FBXW2 CCL5 NEBL KAT8 CXCL2 MRS2 KATNAL1 PILRB FAP ACACB CYP1B1 NCF1 RNF207 TRABD NUCKS1 GZMH IQCB1 ABCC4 EFEMP1 DEPTOR ERBB2 TIMM17A ICAM3 BAMBI RAD23B GRHL2 FAM8A1 CRYBB2 AK3 LRPAP1 ECI2 CBX3 VAMP7 NCAPH FLT1 MXRA7 ZMIZ2 AIM2 RBCK1 FIBP AURKA COPB1 LAMA2 PPEF1 PICALM CALML5 BCCIP DAPK2 ROBO1 SEC23IP ZNF385D SMC4 REEP5 RAP1GDS1 TRA SNRNP25 SOX4 SCML1 PRICKLE1 UBE2M MINPP1 DNMT3A IRF8 CLIP2 SESN1 ESPL1 MAP4 CDON ASAP2 RACK1 SORT1 MEX3C DHX58 H2BC9 C1orf116 RSRP1 FGFR4 BDH2 CCDC15 MET DAZAP1 RACGAP1 HMGB3 TAGLN GPNMB MTOR STX1A CDC14A IER5 PCOLCE2 ADORA2A RGS5 RPS21 KLRC1 GRK3 UBE2T AP2B1 CD38 HES1 KRT14 ID1 ZPR1 HSPA4 DHX34 AKT1 DDX31 SLK DDX23 ETV2 KRT6A MRPL12 SH3YL1 LDLR THAP8 LDLRAD4 CACHD1 MICAL1 CDC20 MATN1 MYH10 SMURF2 MMP10 NOC3L SIRT3 PKN3 LTBP1 PRPF6 KLF9 CDK2 PSMC2 CCDC69 BLVRA MATN2 CHMP5 LENG8 SCGN APOL3 CD247 FAM89A TRIP13 PCTP DESI2 KLHDC10 ITGA4 EIF4EBP1 CCDC22 IBSP ISCU CASP10 EPB41 SWAP70 C1QA SLA MELK PRPSAP2 ETNK1 DRAM1 CHD8 RGS1 SLCO1B3 RASA3 ITM2A PSMB2 BMS1 SRI CITED4 SIRAL2 CGAS P4HB GADD45B SPP1 MUC1 TNFRSF10B ABCB8 GABARAPL1 TFF3 CEP55 HIF1A RAB23 PEX19 TRAF3 TLN2 SEC24A RAB31 IFT88 NT5C2 SH3PXD2A ERP44 GFPT2 SSR1 ADCK1 SLC35A1 PLAC8 AHNAK B4GALT2 ESM1 BIRC7 GYPC ZNF335 MAGEA12 GCNT3 ASF1B VSNL1 TPM2 IL27RA ZNF146 SPARC CDK13 EIF5B COQ9 KIF2C COQ8B DDX51 H1-2 ZNF112 DRAP1 ITGB5 VAPB KLF10 H2BC3 STAT5B SIRPA FCMR MRPS30 ENPP1 YAE1 SLC39A14 LAMB2 CAPN2 BRCA2 SASH3 DAD1 EMC8 LIMK2 PGK1 TBC1D16 GSTA1 FRZB OGN APLP2 ASPSCR1 PLAGL2 SYNE1 COL6A3 PSMD11 BAG3 TRIP10 WDHD1 CXCL13 NDEL1 HELLS RCAN1 UPF2 FSCN1 PLAU CD44 WNT5B KPNA1 PARP8 LMX1B STAT5A GAMT IFI6 UBTF MFAP4 QSOX2 CASP8 PHF19 CDCA3 BYSL ORC5 DONSON SERPINA3 EXT1 GREM1 ADD3 SF3A2 GBP4 FOS AVEN C1S OSBPL3 STXBP1 MVK GPRC5A NAV3 SLC25A25 PIM2 FUT9 TYMP SERPINB2 ACTG2 ZNF385B KIFC1 MICA ABLIM1 PNKP ANKRD22 INPP5D PTGER3 ZCCHC8 RASSF1 BLM ACOT13 ARPC5 DDAH1 BGN SLC6A8 ZNF48 EDDM3B PSMG2 VWF TTC14 GSK3B FOXM1 HERPUD1 METAP1 SH3BP5 CDC42BPA PRKCB PRDX1 SRPX2 ARHGDIB TP53RK IL18 NR2F1 GABPB2 ANAPC15 CXCL9 ARHGAP15 SLC30A6 MCM6 HLF TTPAL EPHB3 SPC25 SMU1 TOP2A ACVR1 ADIRF EVI2B VCAN C1orf174 KCNMB1 TTK S1PR2 MYBBP1A ANPEP RPN2 GOLT1B SULF1 FGF18 WFDC1 IL13RA1 DDX56 XRN2 CALHM6 EMP1 CEP97 IL17RB ZAP70 PGAP6 TIMP4 MRPS6 BCL2 NFIB BCL6 GSTP1 TNPO1 CACNA1H GRM4 FGA SERF1A ACTG1 PHF11 CIAPIN1 STMN2 ANO1 MCM4 XPNPEP1 ARMC8 UST PLCL2 MOCOS PCSK6 TMEM259 ACY1 RUNDC1 NFKBIE WRAP73 TBCB GABRQ MAP7D3 CPAMD8 THBS4 MTDH PPP2R1A CADM1 NTRK2 HHIP FNTA HNRNPAB DTYMK SOX10 BMP4 THBS1 FAM219A RFX7 PSMA5 SMS M6PR ARNT2 MMP2 ME2 C7 TCF3 ALKBH1 TXNDC9 AIFM2 PARD6B CDKN1C FBXO17 NOA1 MRPL30 PRRG3 HEMK1 ERGIC3 CDC45 C2CD2 RRAGC PLIN2 FASLG UBE2G1 PACSIN2 APBB2 AGPAT2 TRIM41 TLE6 MAPT CENPN PARVB LAD1 ZFYVE1 ENTPD7 SELL AP1M1 PPP1CC DCK GPC3 CLTC HYAL1 H4C11 CYP51A1 MPRIP DCBLD1 TLE4 RPP38 GTF2I FDCSP CCNA2 ADAMTS12 TMEM192 CX3CR1 DDOST SAMM50 IL32 RASAL1 TRAFD1 ALDH2 ZEB1 ATAD2 EDNRB MBP ELP4 ALDH4A1 CSTF1 MAGOHB CDH3 NOP16 TFAP4 HUS1 SPRED2 DIAPH3 ALDH5A1 PRAF2 LAMA4 EDN2 ZNF367 TNFRSF14 SMC3 SLC39A11 ECE2 RIMKLB UCHL5 MINDY3 ANGPTL4 GALM PRSS12 HSPA2 SLC25A12 C7orf25 DHCR7 TYSND1 NF1 IDI1 PPFIA4 MRTO4 PTPN6 CTBP1 GBA1 IGFBP6 RHOBTB3 BTN3A3 ABHD6 BEX5 AKR1C1 MSANTD3 POFUT2 AURKB CPM BRD8 CNKSR1 PEX11B TNRC18 DNAAF9 MAGEA3 TP53BP1 PKMYT1 MCM2 MXRA8 TSPAN6 GMFB CDYL RUNX3 PTGS2 HOXB13 IRX3 RFT1 KCND1 TAX1BP3 PRKCZ AKIP1 IPO4 RFC4 RIT1 MCCC2 APRT MYC MEX3B GPR160 ICMT BAX ATP5F1E TTC3 PAFAH2 DNAJC13 NPR3 BMAL2 MAD2L2 AMD1 KLHL20 VCPKMT MMP9 DPP3 MTX2 CREBL2 PPP1R14A CNOT4 PLXNA1 EP400 ANXA2 CCT3 CCN2 KIF4A CLEC2D SNCA CD48 ADRA2A ZCCHC14 CXCL8 CENPA UCKL1 LAT LYPD1 IL13RA2 CNIH3 LPAR2 LTF CASP1 IL15 MCM10 FLNB INTS2 PRKAB1 ZNF41 TMEM45B STK39 PAK3 ELAVL2 PLAUR PLP2 TPX2 DLGAP5 CCL14 MBOAT2 BLTP3A KCNA1 MYBL2 HYCC1 MTPAP MICB AGR2 DERL1 PRSS16 NME3 OPTN KIF23 LAMA3 ERN1 H3C4 LOXL1 PARVA ALAS1 P2RX1 FAM53C FXR1 CFL2 TNFSF12 FN1 SPANXC PRR11 ACKR1 LOX HS2ST1 NUP37 COMP MAGI3 OLFML2A CSNK1G3 SMYD3 CCR2 BUB1 FLRT2 PRKCH CNPY4 WARS1 DTL KIF11 UHRF1 SORBS2 TBC1D1 CFAP20 SGK3 RASL11B BHLHE40 DHRS4 CD302 PYROXD2 TUBB1 LCP1 GBF1 FAM20A ACOT11 TMEM74B CALR STARD4 CDC42EP4 LPXN RCL1 WASL ZFP42 PEX6 PKP3 MDM2 SGSH H2AZ1 DUSP4 AFG2B MSH6 ZDHHC14 CORO1A TEAD4 CDC42EP1 PSME2 ANXA7 NCAPG2 SLC16A7 XPO5 TSGA10 STARD13 ADAM8 MAD2L1 CUL2 IFI30 GIMAP4 HLA-F ABL1 PRKDC SNAPC1 ABO BBC3 MBNL2 TPCN1 NPR2 CDKN3 ICAM1 MSRB3 EXO1 FNTB ZSCAN21 CTNND2 NCKAP1L COPS8 EEF1A2 VAV3 CAPN5 SOCS1 KIF20A NFX1 SH2D1A SENP8 COMMD3 GPC1 AMMECR1 FSTL1 TUBGCP3 RILPL2 IL24 SETBP1 NRDC AGTRAP SCAMP3 F2RL2 GLRX2 HOXB6 SNX6 PHB1 LARP4B HCLS1 JAG1 TSPYL5 LDHA LMNB1 SLC7A1 ABCC3 UACA ETV5 RECQL5 CSNK2B NUSAP1 NSMCE4A SAV1 SEC14L2 GAS2 AXIN2 SLC25A30 APOA1 MCUR1 CD2 LRIG1 MS4A7 IGF1 MAP2K1 TAF1 SLAMF1 LPGAT1 E2F5 SFRP1 EMP3 PIGS CYBRD1 COX7C S100A11 PEPD ZNF160 ALDH3A1 TMC4 PARP4 OBSL1 MTRF1 GPR22 PPP1R14B CSF2RB CCND3 SBSPON FAM53B ELAPOR2 SLC44A1 SIAH2 RABGAP1 PTPRZ1 CD68 CALHM5 MDFI CASP6 COLEC12 GZMK GFOD2 PLSCR3 KYNU LCK PUS1 PDLIM5 LRP5 SPARCL1 USP5 KCTD11 NMD3 MAGEA6 ATG10 PQBP1 STAMBPL1 ANKRD30A TIAL1 IRAG1 UBA1 SERPINE1 POGLUT1 SPANXB1 SGPL1 RALA FHL1 GSTM3 ADGRG6 PLEK DCAF7 REEP2 CA9 CTAG2 NPAS2 MYRF CXCL12 FERRY3 MYDGF SKAP1 STARD7 RNF166 IL15RA TNS2 DGCR8 APOE AP1G2 HSD17B6 LGR6 ERBB4 RUNX1 ACTA2 SOCS3 RBPMS SSTR2 MGST3 IRF6 NMNAT1 PLIN3 FGL2 MLF1 MCMBP RAC2 POLQ RBM10 ATL1 TAGAP HGF RSU1 CD59 MAB21L1 CRLF1 ARHGAP45 LMNA IL7R SNTG2 ETS1 PLSCR4 LAP3 ATP8B2 HSD17B4 SULT1A3 BRD2 PPP2CA AFF3 ANLN CDC16 RTN1 ACSL5 TOP6BL CDCA7 ECHDC2 PSMD14 UBD CHEK1 TENT5A LHFPL6 PAK2 EMC9 CD27 GNG11 ALOX15 EVL MPHOSPH6 RELB SMTN RBM5 TOX4 FYN XPR1 IGFBP5 CCM2 CARD19 CIRBP TGFB2 GZMA AK9 RIOX2 NDUFS1 HMGCR ADCY3 HSH2D BOC CENPU PGD SERTAD1 PLGRKT PDE5A MLPH LY6E TOR1B GIMAP5 ITGB7 SUPT16H CENPF UBE2C TUBB PDE8A CUL1 RWDD1 PDK1 WDR5B PTPN12 ZCCHC9 EME2 SEMA3G CCN4 INHBA GAS7 PLXNA4 STOM ARHGDIG CDK2AP1 EEF1A1 CRABP1 ABAT TTI1 MAPK7 ATP5MF RUNX1T1 MMGT1 CLDN7 JPT1 SALL2 KIAA1549 ALDH1A1 TUBA4A CLK2 RHOBTB1 H2AC8 TACC3

Column: 12885_2018_4388_MOESM2_ESM.csv--gene
Caption: with each of all signature genes against each of the 33 signatures (Additional file **2**)  Table S2. Gene distribution among the signatures. A matrix with each of all signature genes against each of the 33 signatures to see how the genes distribute among those signatures. (CSV 337 kb)
Genes (1737): PRKCA DNAJC9 PITPNM2 NEURL1 FEN1 SOCS3 PSMB2 TSPAN6 UACA FN1 SPOCK1 CTNND2 RASL11B PTGS2 PLK1 TFF1 LPCAT1 JPT1 SMU1 VWF CASP1 P2RX1 SCGB3A1 ARHGDIG FLNB CDC14A LCK NDST2 MGST3 CXCL2 C2CD2 TPD52 ICAM3 SYNE3 MTHFR PXDN CREB3 TNFAIP2 GFPT2 RBM10 MRPL30 TIAL1 KLRC1 SMC3 MLXIPL GPNMB PKMYT1 TSGA10 COPB2 ZNF160 RFLNB SMC4 BRD8 TGFB1I1 MAP4 SRF NT5M IL10RA HSPA4 ZFYVE1 PLIN3 SMYD3 MMP10 MTPAP CCND3 EXTL2 EIF5B DNAL4 NUP93 APLP2 ARID1A RRM2 LOXL1 FSTL1 AGTRAP CSTF1 COLEC12 OSR1 COL4A2 GPC3 GAPDH LPIN1 SLC2A3 MTSS1 COQ9 CDCP1 C3 ZCCHC14 MSH6 IL15RA ATL1 BRCA2 PITPNA MCM2 ANP32A AMY2A ABLIM1 CXCL8 KLRK1 AKIP1 STX1A NDEL1 SMURF2 EPS8L2 TACC3 NUP37 ERGIC3 SEMA6A CDK2 HAPLN1 KCTD1 BMAL1 FXR1 VILL TMEM259 CHD8 PQBP1 PCTP SGPL1 SIAH2 RAD23B CARM1 SDF2 H1-2 GSN CASP8 MUC1 MRPL37 PSMB8 GALK2 PPP5C THUMPD2 H2BC17 PGM2L1 CAVIN2 IL7R LDLR XPO5 HYCC1 KLF10 TRIM23 TNFRSF17 IL17RB IGLL1 SLC35A4 F2RL1 BMP4 AQP1 GRB7 CCNB1 VCPKMT FRZB DPYSL2 LST1 CLDN1 RTN4RL1 ZDHHC14 ZNF367 TOB2 RER1 TRIP13 NF1 IL1RAP TIMM23 PDK1 S1PR2 CD8A FGD1 ALOX15 NPC1L1 SLC16A7 CENPF C19orf33 ETV6 COL10A1 ANLN CIRBP ATG10 PEX11B PGAP6 ISCU POFUT2 ARHGAP45 ZNF41 SLC2A6 ADAMTS12 EDN2 KDELR3 CEP97 KIF14 ACSM1 CD1C SH3YL1 LIN9 RARS1 DDB1 IGH MDFI C1orf116 NT5C2 RIOX2 GRHL2 SPTBN2 CLSTN3 FCGRT CCNY DIRAS3 CD247 NEDD9 KRT17 LMBR1 RBBP8 HES1 IBSP EIF2AK2 ABCC3 SEC23A ACKR1 ASPM GADD45B INTS2 TNFSF13 ADIRF SLC35B2 MYT1L PGAP3 NDUFS3 DDX56 UBQLN4 EXO1 CGAS KIDINS220 LIN28A KYNU MAFF UBAP2 METTL25B SCAMP3 RCL1 MTREX NLGN4X NCF1 MOCOS ZNF362 RAB3B ARPC5 SPANXC GPRC5A CDON F2RL2 NDUFS1 KDM7A CDC6 HIVEP1 CYP4V2 ITGBL1 ARHGDIB LAP3 TNFRSF1B CCDC22 EGLN3 BIRC3 IRF9 ACSL3 SEMA7A CXCL1 IL27RA SELL PDE2A SLC44A1 PHC1 LTBP4 AFP RFC4 RTN1 PARVB CTAG1B DRC9 CEMIP CAVIN1 BCL6 HDGFL3 BCKDHA GMFB FAP SLC4A1AP PAFAH1B3 CBFB VCAN BMP7 KIAA1217 RGS5 MTDH CASS4 POGLUT1 MYRF IL17RD CD55 MLF1 DACT3 DDOST ALKBH1 BIN3 TGFB3 LONRF1 FCER1A TUBB WDR5B SFPQ SELPLG ETV7 GNG11 DESI2 VAMP7 UBE2M CDCA8 EZR TTI1 DLGAP1 NDN NFKBIE AMACR CEP57 ZNF385D MPHOSPH6 AGFG2 ZAP70 BGN PIK3CD DDX23 ENPEP LCP1 GSDMB MARCHF8 ZDHHC6 CYP1B1 THYN1 MRPS12 MAB21L1 EDNRB GPR153 IL6ST HSPA5 EPHB3 MED19 BBS1 CXCL9 DHX34 ESPL1 MBNL2 NMD3 AZGP1 CNPY4 ZP2 ECHDC2 GREM1 ITM2A SLCO1B3 ZNF335 STAT5A KRT14 AHNAK ALDH1A1 RUNX1 ZPR1 DPP3 MBP NME7 PTP4A1 DNAJC30 PROCR APOE OAT ANGPTL4 TTC14 CXCL12 TMEM74B PYROXD2 ALAS1 ACTG1 CD81 PSMD11 FOXM1 ZNF20 KIF13B CCM2 CCL14 RALY TNRC18 RPS21 ADGRG6 WFDC2 ADAM10 MLPH STXBP1 FYN BLM TRABD KIFC1 PLAGL2 CLIC4 ACTR3B SLAMF1 VAPB MYBBP1A CCN5 AK9 RACGAP1 BICRA OXCT1 TOX4 CERS2 COL12A1 EFEMP1 IFNA2 ITGB7 SPARCL1 BBC3 H3C8 NDC80 MRPS6 ALG1 TAGLN VTCN1 KCNE4 CDH3 RHOJ CSNK2A1 CCT5 FBXL14 SYNM MELK TNC FCF1 ADCY3 EDDM3B BHLHE40 MYNN CUL1 TCFL5 PIK3C2B SLC39A14 MAP7D3 ACTR2 REEP2 GRHL1 INPP5D MRPL12 CHPT1 CTNNA1 PLAAT1 RNF213 POMP E2F1 FIBP TMEM25 RHOBTB1 BCL2 CDCA3 ASF1B RTN4 ANXA7 N4BP2L1 CD48 ICAM1 UBE2S RAB5A MAP2K1 ZWINT BEX5 EMC8 C1QA SEMA5A ITPRIPL1 RASA3 SQLE CXCL13 SNCA SEC24A DTL IRAG1 SPANXB1 SUSD2 COL14A1 HOXA10 CDK13 IRF1 MEX3C ZFAND5 GPR20 VGLL1 GAS7 CRMP1 SLIT3 UBE2A SERPINB2 DGKG ARHGAP19 ADRA2A CX3CR1 SBSPON TACC2 NR1H3 GTSE1 GZMH MAD2L1 HMMR AQP3 MYH9 NOSTRIN RILPL2 CDKN1C ERN1 SHCBP1 TBC1D16 WNT5B PHF19 FUT9 CCDC88C RAB5IF LYPD1 CASP6 LMO4 CUL4B NUCKS1 AP2A2 NFE2L1 SIRPA RRP9 MYL9 NFIB HSH2D PERP CCNL1 SUMO4 XPNPEP1 ETV5 LCP2 MMP1 PRKAB1 TROAP PAK3 LMX1B MAGEA12 SLC35A1 ELP4 STK25 ATP6V1C2 MAGEA6 IL24 BEST1 DHRS2 MSANTD4 ZNF3 FNTA CSNK2B PRSS12 RUNX1T1 ACOT11 IL15 SORT1 PARP8 FOS PHF11 PGD MTOR BTD PCOLCE2 ALAS2 IGFBP5 GRK3 H2AC6 VAV3 ALDH2 DLGAP5 NCAPG2 STAMBPL1 ENTPD7 ARMC8 MMP9 KEAP1 SLC25A42 INHBA CLCN7 SRC DLX2 UCKL1 NCKAP1L NUF2 GMPS TPX2 CCNE1 KLF9 PRR13 ORC3 BLTP3A SYNE1 PILRB LTB TNFRSF10B CD53 TNFSF12 GALM ISG20 SOX9 CDK2AP1 GNPDA1 MMP11 SOX13 PLAUR TIMELESS CCNE2 LHFPL6 PITRM1 PLP2 LAG3 PSG1 IL18 ECI2 DDX39A LY6E APRT DOK4 CALR NOL8 ATP6V1F TF CENPU NEFL TCOF1 RWDD1 WASL CADM1 GPR22 DCAF7 PLSCR4 BCCIP TMEM134 CYP51A1 UBD CCNA2 SESN1 ELL SLIT2 DNM1 PTGER3 HGF CALD1 ZNF346 MFAP4 BMS1 KATNAL1 MCM4 C9orf72 TUBGCP3 ACY1 ELAVL2 SH3KBP1 HLA-DPA1 COMP FBXO17 RIT1 PDE5A LDHA UBE2N GBF1 TIMP3 IFT88 NOX4 JPT2 WRAP73 CHAD IPO4 GZMA SGSH TUBB1 GSK3B SPIDR AGR2 UBE2G1 MCCC2 GINS2 DIXDC1 ACACB GAMT UBE2T CDC42BPA AIFM2 HEMK1 KIF15 PKP3 CYBA AMMECR1 EMP3 ATP6V0D1 CALHM5 SNAPC1 ABAT ATP8A1 NCAPH KCNA1 ZNF281 USP12 CXXC5 ATP5F1A SRGN B4GALT2 STC2 CFL2 FERMT2 KIF4A NANOG FUT3 BCL2L14 AURKB DDX51 REEP5 ETS1 ERO1B PIM1 AURKA MYLK ACTN1 SCD ATOH8 TGFBR3 ALDH4A1 TLE4 GNAZ RAB31 MRTO4 MMP23B ALDH3A1 RSU1 TTPAL CCL5 SLC4A3 MATN2 IFI6 ALDH5A1 PGR CPE PDCD5 MICA CCNB2 AK3 ASH2L KPNA2 LRIG1 TSPAN7 ALG2 ATAD2 ABCA3 FOXA1 RASAL1 RHOBTB3 CMC2 TESPA1 MVK TMEM45B PTPN6 CLEC7A NOP16 MAST4 ZBTB20 RACK1 RECQL5 DLC1 FSCN1 PHB2 STMN2 EPB41 PSD4 NOP2 VLDLR TSPYL5 SNAI2 ICMT PDS5A GTF2H2 CNOT2 TXNDC9 HNMT ELOVL5 YAE1 CD3D H3C3 THUMPD3 RHEB DHCR7 SLC30A6 GPX1 BAMBI CEP41 DTX3L ARHGAP15 TNPO1 PLAAT4 BTG2 TNFAIP1 NFE2L3 SCNM1 CBX3 SRI NNMT MAPK14 SEC23IP MPHOSPH8 CACNA1H ADCK1 TCF3 COPB1 OPTN SERPINE1 LMNB1 RAC2 LOX RAP1GDS1 TYMS CCN2 GZMK STK39 PSMA5 B4GALT1 CCN4 GPX4 KRT6A HNRNPAB HSPA2 MSRB3 COX7C MAGEA3 H4C1 OSBPL3 SMTN EFNA3 FGF2 PHLDA2 H2BC3 H4C11 APOA1 TMEFF1 CORO1C CD68 SPEG FGL2 RSRP1 ARNT2 TMEM63A NFX1 NR2F1 SKAP1 HLF DHX58 ACOT13 ORC6 MRPS22 TAX1BP3 RAI2 DICER1 PRRG3 ERBB2 NTRK2 IL13RA2 PDLIM5 HSPBP1 FNTB GRM4 RBCK1 ELAPOR2 PELI2 SGK3 KIF23 NKAPD1 STAT1 GLRX2 TTC28 TOP6BL GNL2 GAS2 PLAU ZFP42 FCMR RUNX3 EXT2 EIF4E2 RIMKLB XPR1 MET DACH1 THBS4 CASP10 RNF207 ANKRD30A EXOC7 HERPUD1 OR12D2 ZNF512B C1orf174 ST6GALNAC6 RNASEH2A HEATR1 CUL2 SH3BGRL IL13RA1 PEX6 HPS4 ETV2 AGPS HSD17B6 CD38 MS4A7 BUB1 EREG UAP1 LRPAP1 LARS1 FKBP9 EPHA3 DAAM1 ERBB4 CLIC5 HYAL1 LIMS2 EVL COPS8 ARAF TAP1 FERRY3 IL12RB1 CLN8 GPRC5C SELENOH SLC52A2 AVEN STARD7 FAM114A2 CHEK1 ZCCHC8 HMGB3 SOX10 PTPN13 IGFBP6 KLHL20 GCNT3 SAV1 COL6A3 KLRD1 TCF7 PLEKHS1 SAMM50 SPATS2L EMC9 DIPK1B PTPN21 CD52 NAV3 YBX3 ABCA8 PLCB4 SUPT4H1 H2BC9 CDC45 IDI1 HOXB13 NLGN2 MCMBP PTTG1 AFG2B ABL1 HS2ST1 FLRT2 ABHD6 NOA1 INTS13 IL32 TNFRSF14 MIMS2 CTC1 NRDC FGA PARP4 OLFML2A CALHM6 PRSS16 MINDY3 XCL2 MPP1 PRTN3 NMU CPXM1 ADD3 COQ8B ASPSCR1 LARP4B MAPK7 ZNF385B MEX3B SUPT16H SCN7A SAMSN1 TFF3 ETAA1 C1RL FAXC MCM5 SOD2 ATP11A PABPC4 EIF4A1 NBN IGF1 NUDT9 CSF2RA PCLAF CLDN7 FHIP2A PRC1 CCN1 ESR1 KLHDC10 MMP2 PDE4D APOL3 GABARAPL1 PLGRKT WWTR1 UBE2C CCT3 STXBP2 PNMA2 SCUBE2 SENP8 ITGA4 EMG1 CTSV DUSP4 TP53BP1 LRP2 TPCN1 CRLF1 LAMA4 PLAA PRDX1 BUB1B PTPN12 ASPHD2 CTSS EDNRA SLK RAB6B ADORA2A CNKSR1 PARD6B DNAAF9 ZDHHC2 NUDT5 OTUD7B CAV1 CCR7 PLEK PRKCZ GBP5 CLK2 SNRNP25 SPP1 S100B CDKN2A KIF20A AMD1 ABCD4 POLQ M6PR CRYBB2 EPHX1 CLIP2 METAP1 H3C4 TBXA2R PHKG2 PTN MAGEA2 RGS2 CYTL1 UQCRC1 PPA1 SLC25A3 RAB32 ZSCAN29 RAD51C SLC38A5 GSTA1 RBMS2 CFL1 ATP8B2 RGS4 TK1 CNOT4 OGN SPRED2 ZNF609 TAGAP MYO9A RALA UHRF1 TAPBPL LPA ADGRG1 SLC25A1 CALML5 MTX2 DDX50 PRKCH CDC42EP1 RPP38 SLC40A1 IRF8 MYC DNAJB1 PIGS COL6A1 PACSIN2 SPC25 ZCCHC24 ELMO3 DAB2IP TRIP10 THEMIS ORC5 DRAP1 E2F5 MXRA7 MAN1A1 TGIF2 KBTBD8 LIMK2 GMFG THAP8 SEC14L2 GNB4 CXCL14 SERTAD1 SDC4 PRR11 FHL1 ANAPC15 PPP1R1B PAK2 MAD2L2 GRN CYP27A1 TIMM17B MYDGF WNK2 BOC DDR2 FAS EVI2B ASMTL UST COL8A1 CPAP CSNK1G3 PEPD SETBP1 ACTG2 VCAM1 ANO1 TICAM2 SERPINA3 BICD1 STARD13 CDC42EP4 LAPTM5 TPM2 AP2B1 SQOR PDGFD PALM2AKAP2 PPP1R14A TLR2 EP400 RNF8 RCAN1 CENPE H2AC8 MPRIP VSNL1 ABO DUSP10 FOXC1 AFF3 ATXN3 GRWD1 IRF6 GABRQ AKT1 MMP7 GOLT1B BYSL TNFSF10 MCM6 NME3 CD2 PRKACA GFOD2 DRAM1 MX1 CYBRD1 COMMD3 STOM AP1M1 RAP2B PNKD STC1 ARIH2 UPF2 ZNF276 HOXB6 LENG8 DBR1 SEMA3G ZNF146 MCUR1 KCNMB1 ROBO1 ENDOD1 PSME2 MTMR2 KBTBD2 AOPEP ERP44 C1S H2AZ1 LAMB2 CAPN5 TRAF3 CXCR4 IARS1 TBCB PPP1R14B FASLG RELB ZNF502 PPP2CA ALPG CHST3 TRAFD1 COPZ2 DIAPH3 UCHL5 LPXN PKN3 TP53RK MCM10 SNX6 FBXW2 HUS1 PRKCB FGF18 CFAP20 GPC1 ZNHIT1 LGALSL SH3BP5 PPFIA4 DONSON AP2S1 MYBL2 KPNA1 RASIP1 MKRN2 ARHGEF39 GSTM3 LAD1 IRX3 GTF3C3 CIAPIN1 PCBP1 ABCC4 PTPRZ1 TGFBI CD27 GPX3 EXT1 GIMAP4 NPR3 MAGOHB CD69 DGCR8 RUNDC1 TLE6 ITK RFT1 SCGN PPIF RNF141 ASAP2 LPGAT1 CLTC GPR180 HEMGN STON2 FBH1 SERF1A KIF11 SF3A2 MYH2 TMEM61 FAM219A DEPTOR CLTB EBF4 RLIG1 DPF2 STK32B ID1 FAM53C FDCSP SFRP1 SULT1A3 KCTD11 CLEC3B FKBP2 ITGB5 WDHD1 H4C8 FAM53B RAD51 PSAP PLXNA1 CD44 PECR NIT1 PRPSAP2 CTBP1 LTBP1 SENP7 OIP5 HLA-F EPHX2 NMNAT1 TTK ACOX1 SSTR2 MYH10 CACNG4 IFI30 TIMP4 LAMA2 FOXJ2 IGDCC4 SNRPN ZSCAN21 PHB1 AXIN2 GTF2I ECT2 CORO1A CARD19 CNN2 SAT1 TREM1 NEK2 GOLM1 FLNC AKR1C1 PRPF6 SSR1 PARVA NPY1R NAT1 RABGAP1 CD302 GIMAP5 S100A10 MDM2 PSMB10 RBP4 SNTG2 LAMA3 CACHD1 HELLS IGL EEF1A1 PRPF18 CSF2RB NUSAP1 SSX3 GPR160 TLN2 CENPA STARD4 LGR6 TMT1A MBOAT2 ELL2 SPAG5 TFAP4 P4HB KIF2C APBB2 PCDH18 PRICKLE1 ULBP2 RRAGC RAN MIA CAPN2 PLCL2 PSMD14 XRN2 FAM89A ANKHD1 ERAP1 DTYMK PDE8A WBP11 ATP5F1E ACVR1 FGFR4 CLEC2D RABAC1 PEX19 CLPTM1 TENT5A QNG1 NSMCE4A CEP89 SRSF4 C7 ZNF48 GABPB2 NDUFV1 GYPC LAT AKAP1 BAG1 BIRC7 SASH3 PCSK6 SLC39A6 SALL2 HOXA5 RFX7 BDH2 CDKN3 MKI67 TUBA4A USP5 FLT1 AEBP1 CDC16 DDX19B DCBLD1 TRIM41 CDYL CKS2 EPO IL2RG PPP1CC BRAP KAT8 TGFB2 SLA DDX31 DERL1 RASSF1 PFKP BLVRA SLC1A3 PRIM2 DCK ANXA2 SLC7A5 CKS1B PSMB9 RASSF7 MTRF1 EME2 KCND1 HCLS1 CA9 SOX4 ADAM8 SLC7A1 PGK1 CTNS CHMP5 SH2D1A SENP5 S100A11 BTN3A1 PUS1 CEP350 SNX21 HSPG2 TIMM17A BAK1 BMAL2 TRIP6 PHGDH CENPN TEAD4 CHEK2 MAPT EEF1A2 KANK2 CEBPD FAM20A LRP5 TOR1B DAZAP1 CRABP1 ITGB6 CTAG2 SRP54 PRAF2 PSMG4 TTC3 DNAJC13 AOC3 HHIP YIF1A SIRT3 ATP13A3 ORMDL2 KIF16B WEE1 C7orf25 PTPRU DAD1 OBSL1 UBTF P3H2 IER5 PPP1R15B PRKDC KPNA3 GBA1 POLR1D CHCHD1 EMP1 EGFR PNKP DOP1A AGPAT2 STAM VPS37D FXYD1 ANPEP PAFAH2 IQCB1 LMNA SCML1 KIAA1549 DAPK2 SULF1 BRD2 ZFP36L2 FDPS MATN1 PIM2 ANKRD22 STAT4 FLII CD59 SLC6A8 LDLRAD4 HMGCR SRPX2 PTPRCAP MXRA8 ATP5MF MMGT1 CSNK2A2 BAX CDC20 ADM CITED4 MYO5A NCOA1 UBE2F TIAM1 TRAK2 LPAR2 JAG1 SLC27A5 ZMIZ2 HLA-DOB TYSND1 TUBB3 CPM TOP2A PPARG EIF4EBP1 RFX5 SRSF5 PSMC2 TREX1 XCL1 CDC123 PPP4C KIRREL1 ZNF112 LSM7 MICAL1 NPAS2 GSTM1 MRPS30 TUFM GLRX CDCA7 AIMP2 DNALI1 UBA1 WFDC1 SIK2 SOCS1 INPP4B AIM2 PLXNA4 SCRT2 MAGI3 SIRAL2 FUS ERO1A CEP55 RBM5 ESM1 BIRC5 TMEM192 TBC1D1 RPN2 SHMT2 CCDC69 MRS2 STYK1 ECE2 PLSCR3 AP1G2 MICB LY9 MSANTD3 COL2A1 ACTA2 TAF1 PTPRC ME2 TUBG2 RBPMS SMS WARS1 ST7 CNIH4 EGLN1 PLAC8 CCDC15 CDC25A MRPL2 BUB3 NOC3L RAB23 ENC1 FBL NUDT1 GSTP1 NGRN SYNCRIP TYMP DRG1 TBC1D22B THBS1 CNIH3 ENO1 PLIN2 ST3GAL2 HSD17B4 FAM8A1 CBS ZCCHC9 MGP SWAP70 ACSL5 NSF DNMT3A DHRS4 CTNNB1 BTN3A3 PSMG2 FLNA ABCB8 PICALM SORBS2 KRT5 ABCD1 GTPBP1 HESX1 DDAH1 EP300 BAG3 LTF RNF166 SLC25A30 CPAMD8 CREBL2 QSOX2 SPARC TMC4 ETNK1 RGS1 PDE9A NPR2 ENPP1 FAM43A NFKB2 PPIL1 CYTH2 SLC25A12 PPP2R1A GYG1 MINPP1 TRA PPEF1 SLC25A25 STAT5B SLC39A11 CCR2 GBP4 HIF1A ATIC TNS2 NEBL RPS28 RASGEF1A SH3PXD2A ZEB1
